Paper: PMC7519071
Source: Rummagene, which extracts columns of genes from supplementary tables. Genes are given as human symbols even where the study used another organism, and not in the table's order.

Column: 41467_2020_18703_MOESM4_ESM.xlsx-Figure5a-Gene_name; 41467_2020_18703_MOESM4_ESM.xlsx-Table1-Subclone_name
Genes (71): TINCR ASNS GPT2 KIF2C MEX3A HENMT1 GTPBP4 TSPYL5 CDC25B XPO5 CCNB2 LBR FANCI RBM38 CEP55 MED30 MCM2 ATAD2 NFE2L3 TCF19 SRPK1 PRAME MCM6 NOP2 CENPF PDE7A PVR GMNN SACK1D GGH NUSAP1 MELK TYMS E2F1 BIRC5 NCAPD2 AMD1 TUBA1C FAM111B PLK1 CTPS1 CDCA8 RFC3 NEK2 RIOK1 FOXM1 CCNA2 KIF20A LMNB1 CDCA5 PSMG1 CKS1B FEN1 DHTKD1 RIPK2 AURKA PBK KIF11 CDK1 NUDCD1 ANLN PUM3 AURKB PAK1IP1 KIFC1 USP1 MKI67 PTTG1 PRC1 RFC4 RRM2

Column: 41467_2020_18703_MOESM4_ESM.xlsx-SupplementFigureS1a-Genes; 41467_2020_18703_MOESM4_ESM.xlsx-SupplementFigureS2a-Gene_nanme; 41467_2020_18703_MOESM4_ESM.xlsx-SupplementFigureS2c-Gene_name
Genes (25): TUBA1C GPT2 E2F1 CKS1B BIRC5 AURKA CCNB2 CCNA2 FANCI CDK1 GTPBP4 FEN1 LMNB1 RFC4 USP1 PLK1 ASNS RRM2 MCM6 TYMS RIOK1 CDC25B CTPS1 PTTG1 MCM2

Column: 41467_2020_18703_MOESM4_ESM.xlsx-SupplementFigureS1b-Gene_name; 41467_2020_18703_MOESM4_ESM.xlsx-SupplementFigureS2b-Gene_nanme
Genes (13): CD48 CD79B LTB CD2 CD3E IL2RB IL7R PTPRC CD37 CD3D IL2RG HCST RAC2

Column: 41467_2020_18703_MOESM4_ESM.xlsx-SupplementFigureS2d-Gene_name
Genes (12): PTPRC RAC2 IL7R IL2RB CD3D CD2 HCST CD37 CD79B LTB CD3E CD48

Column: 41467_2020_18703_MOESM4_ESM.xlsx-Table1-Unnamed_2
Genes (61): TPPP3 CCDC85B SLC33A2 NDUFA3 IFI27L2 RNF208 ZNF428 MT1A NDUFA11 HES4 SDF2L1 NAPRT NTHL1 NAA38 NDUFA13 GADD45G ANTKMT HRAS TMEM238 PPP1R35 SDSL JOSD2 INAFM1 CHCHD10 TMEM160 FAM174C RNASEH2C PET100 NT5C UQCC3 ZNHIT1 BAD GSDMD NAT14 EGFL7 MGMT NUDT14 CCS BCL7C QTRT1 ZNF524 MACROD1 BLOC1S1 PEX11G NOXA1 ZNHIT2 TNFRSF18 RASSF7 COMTD1 METRN ECI1 MRPL23 BATF OXLD1 TFPT CIMAP1B TCEA2 CHLSN MICOS13 CNFN NOSIP

Column: 41467_2020_18703_MOESM4_ESM.xlsx-Table1-Unnamed_3
Genes (68): IQGAP2 RAB30 DENND1B MTUS1 CCNG2 PSD3 GPC4 ABAT RALGPS2 ATOSA GRB14 MAP3K1 EPHX2 VWA2 LEF1 CASD1 MKX PGR ST8SIA6 ZBTB41 MYB PEX11A ABHD3 NFKBIZ PPP1R3C ZNF281 C4A SLC30A1 RCOR3 C4B CAP2 CYP4B1 SLC6A4 CYB5A BTD BTRC NKX3-1 CAPN9 ACOX2 LGALS8 SLC19A2 HNMT GALNT10 BMERB1 SPTLC2 GALNT7 RAB27B MEGF9 NFIA KLHDC7A TMC5 GRPR C1orf226 MATN3 ALDH6A1 CLGN COL4A5 CROT FOXP1 C1orf21 EDEM3 MSX2 AR C9orf152 KIF13B PCM1 GPR160 GLI3

Column: 41467_2020_18703_MOESM4_ESM.xlsx-Table1-Unnamed_4
Genes (40): ANGPTL2 FILIP1L HEG1 LRP1 CDH11 CRISPLD2 CCDC80 DKK3 ITGA5 OMD COL8A1 ITGA11 FIBIN FAP F13A1 MFAP5 MSRB3 SNAI2 PRRX1 ADAM12 PDPN C1QTNF3 PDGFRL LRRC17 LOX NR2F1 SPON1 LOXL2 GAS1 GPX8 INHBA SPOCK1 COL8A2 SRPX2 EDNRA ADAMTS2 TNFAIP6 MMP3 LAMA4 FNDC1

Column: 41467_2020_18703_MOESM4_ESM.xlsx-Table1-Unnamed_5
Genes (42): NELL2 CPEB2 MED13L PCMTD2 BCL2 APBB2 CELSR2 MAPT EEIG2 AFF3 SYBU FRS2 SYT1 SYTL2 ZNF92 LRBA PXDNL RBM24 DACH1 ZNF587 RASEF SLC16A6 HCAR1 REPS2 THSD4 MRTFB ADCY1 TSPAN5 BCAS1 KCTD6 LMX1B NRIP3 RETREG1 FBXL7 IRS1 KAT6B PARD6B GREB1 FSIP1 ITPR1 TESMIN ATP8B1

Column: 41467_2020_18703_MOESM4_ESM.xlsx-Table1-Unnamed_6
Genes (28): FCMR RAC2 ADAMDEC1 CD37 SPOCK2 HCST CD48 IL2RB GZMK IL2RG CD3D CORO1A CD3E EVI2B CALHM6 SASH3 CD2 IL7R LTB PLEK PTPRC GZMA CD79B GIMAP7 GBP4 NKG7 CHIT1 CST7

Column: 41467_2020_18703_MOESM4_ESM.xlsx-Table1-Unnamed_7
Genes (25): SOSTDC1 FAM3D GSTA1 HRCT1 KLK10 PRR4 DSC3 FGFBP2 MELTF TRIM29 LOXL4 CRLF1 SERPINB5 WIF1 FGFBP1 COL9A3 CA6 CA9 COL11A2 KCNK5 KLK7 S100B MIA IRX1 FOLR1
